Paper: PMC11296390
Gene lists read by software from the paper's tables and supplementary files (Rummagene). Names were converted to human gene symbols, whatever the organism studied; row order is not kept.

Column: 13048_2024_Article_1482.nxml-Table_1-genei; 13048_2024_1482_MOESM1_ESM.xlsx-Suppl_Table_S12-Unnamed_1
Genes (20): SCTR, TMED10, PIK3R1, DIAPH2, RHOT1, EDNRA, INPP1, GFPT2, BACE2, NUCB1, LYVE1, P2RX7, BTN3A3, NOAZFP, GREB1, FAM8A1, RASA1, RPS6KA2, ASAH1, WT1

Column: 13048_2024_1482_MOESM1_ESM.xlsx-Suppl_Table_S1-Differential_expressed_genes_with_adj_p_val_FDR_0_05_in_tumor_samples_wrt_normal
Genes (1062): WDR19, MCM3, PLA2G4A, SECISBP2, PRKCA, FHL1, CDC25A, LRRN2, CCDC85B, NAT1, NR2F6, ABCA5, PDE8B, LGALS3, LAD1, OLFML1, CBX7, PPIF, TRPC1, NLGN4X, CENPA, SPAG6, MYBL2, FKBP11, ZNF175, LXN, HSD17B4, JAG2, EPB41L2, ABCB1, SMPDL3A, PYGL, CREBL2, TMEM9B, BGN, TIMP1, EPCIP, BMP2, SMC4, ANKMY2, PRNP, CHD9, CCND2, BCAM, SERINC1, CDKN2A, PUS7, LAMP3, PCDH7, COL4A2, RASA1, NUTF2, EXOSC4, CIRBP, NDUFB7, TBC1D12, DIRAS3, AKT3, DNAI2, GCC2, SNCA, YWHAE, MRPS15, RPL39L, TUBA4A, HDGF, C4BPA, SNRPC, SCG5, TST, ASF1B, KCNJ2, CBR4, HTRA1, PRMT1, SPG11, LMNB1, PTGDR, GNAI1, GSPT2, HEG1, COX6C, SGCE, LRFN4, IFI27, TMED10, FZD7, RUNDC3B, RTN1, TPM2, TSPYL1, IFT88, TCEAL1, EDNRA, FXYD3, MCOLN3, PNO1, AURKA, ADAMTS3, POP7, C3, EVI5, ELOVL5, PRKAR2B, XPA, IGFBP2, TCEAL4, CALD1, C6orf120, CAV1, ECT2, ATF1, FBXW2, TNXB, LRP8, S100A2, FTO, PAX8, GMPS, SELENBP1, PLSCR4, NPTN, C6, HP, BAK1, CLEC4M, HSPA2, PRKDC, SPARCL1, MT1X, TRAF5, TRIM28, GHR, GANAB, PID1, YPEL5, S100PBP, INHBB, PYCR1, LZTFL1, UPK3B, MKI67, GRINA, RGS5, SERPINB9, DDX11, PTPRZ1, CCNB2, NFIC, HOXC6, RECQL4, MST1, GINS2, EPB42, NBEA, S100A10, BCL2L1, AMIGO2, TBP, COX6A1, PLCL2, RBM38, PPP1R12B, MAOB, ZFPM2, USO1, DNAH9, CAV2, MT1G, CDKN3, NR3C2, LAGE3, RAP1GAP, TAGLN2, COL4A1, NXF3, VIM, PREPL, EPHX2, ALDH9A1, LOXL2, FASN, ITGB8, SNCAIP, TGFBR3, GREB1, ADRM1, CPVL, NMU, REEP1, PDGFRA, ARPC5L, RNF103, SAC3D1, HEBP1, C7, BUB1B, ACTL6A, ATP6V0E2, DAB2, USP18, AUH, DYNC2H1, PTTG1, POLR2H, FBXO3, HLF, ERCC5, IFI6, AMPD3, SMARCC1, SNRPB, SOX3, ALDH1A3, ASTN1, SLK, SDCBP, AFF1, HMMR, RAPGEF2, PCCB, THBD, DDX49, VLDLR, PDPN, USP12, KRT7, CRABP2, ZNF671, MCM4, RRAS2, TTC28, ARMC8, CFH, TOB1, MBNL3, NCAPH, RPS6KA2, CAPG, SLC5A6, CFDP1, STX2, TBC1D2B, COL4A5, PCSK5, CKS2, RAB11FIP3, PSAT1, CLK1, DAPK1, FOLR1, RBM6, LSR, HERC1, PCDH9, SCGB2A1, ULK2, PRKCSH, AGBL2, FANCI, LANCL1, FASTKD4, MLF2, EHBP1, WNT5A, HSPB8, HYOU1, FCGR3B, RBL2, FKBP8, BCL7C, NUSAP1, SAMD4A, PDLIM5, PFKP, SFN, HNRNPA0, ABHD11, CLIP4, MTSS1, BUB1, ADH1C, KLK6, CTSO, MYLK, GTF2H1, KRT17, SORD, FAM120A, TPI1, KIF23, NRXN3, CERK, MAZ, BZW2, CXCR4, SEC24B, GALC, KCNJ8, PBK, NDUFS8, CDCA4, FLRT2, RNASEH2A, GGH, BNC2, UBL3, MRPL15, CDCA8, RABGAP1L, TRO, TNNT1, S100A1, UPK1B, ASPM, TUBB3, WSB1, BBS1, PTPRE, SERPINA6, BLM, SLC2A4RG, FBXL7, PRKACB, ARHGAP6, CTSA, MUC1, PIP5K1B, TYMS, DTYMK, GALNT6, PTP4A3, CSF2RB, COL1A1, SPOCK1, EPB41L4B, ATG4B, CREB3L2, KIF13B, MITF, DSE, ALDH2, TCF21, PURA, DHRS7, AQP9, INPPL1, ELOVL1, NR0B1, ZWILCH, SPP1, PFN1, PRSS8, DBN1, RNF38, RANGAP1, PLAC8, SORBS2, HOXA5, SPON1, GJA1, FIBP, PDZD2, ECM2, PKD2, SLC2A1, BTAF1, APOA1, ELOVL6, FGF13, KLRB1, C3AR1, ADH1B, GNG12, SPTBN1, TPBG, RCBTB2, UCK2, HSPA12A, RAB27B, SERPINB6, SF3B4, ING3, CCNA2, MELK, NT5E, TOP2A, DDHD2, TBC1D9, TNFRSF12A, HBA2, FKBP1A, TACC3, VGLL3, UNC119B, CEP55, ASS1, VNN2, EPB41L3, SHMT2, CPEB1, PEG3, ANXA5, CCNB1, PLD3, IL18, CRYZ, ARF5, TCEAL2, UBE2C, CAST, VWF, THY1, THRA, IL7, CDT1, EFEMP1, CLDN1, RGS2, ATP6V1D, RALY, KIF14, RHOT1, HAS1, OAT, LAMA2, ARHGEF10, CP, MICAL2, CAPN3, NAV3, SESN1, SOX17, FGF18, NCAPD2, MCM10, UBAP2L, UGP2, NELL2, PIGB, GSTP1, NEK2, WASF3, CLDN7, CAPN2, LAMA4, KRT8, STX12, CFI, KLF2, ADCY9, TARBP2, EFNB3, CALR, CRYL1, ZNF211, CRIP2, SLC39A4, GATA6, LSM2, PFDN4, FLAD1, OMD, TPD52L2, ESPL1, OVGP1, BTN3A3, COPE, JAK1, FRMD4B, HSDL2, RARRES1, SLC25A11, OVOL2, ANXA3, SOX9, DCLK1, PDLIM7, PDIA4, TMOD1, PKP2, SULT1C2, PNRC2, HTR3A, CENPN, SDC1, B4GALT5, MAN1A1, CHGB, PCDH17, SGCG, HMGB3, SLC43A3, SST, SNAI2, SYNGR2, TNFAIP2, VPS13C, RACGAP1, SYNE2, MEGF9, CADPS2, ACOT9, FZD10, ANKRA2, SRD5A1, LGALS8, PPP3CB, LIMA1, PER2, MRPL2, RUSC1, MTHFD2, ABCG2, CACNA1A, GIPC2, HEXB, ROCK1, G0S2, MEOX2, RAB38, PRKD1, SEC24C, CEBPG, HBB, TES, KLHDC3, FEZ2, PCOLCE2, RASAL1, CALU, DTL, MPZL2, PIK3R1, FZD1, KIFC1, MAOA, RCHY1, KCNB1, CYFIP1, JUP, SLC39A8, WDR7, FBXO9, PUF60, RAB8B, RAD51AP1, SCRIB, KLF4, CCDC28A, MLXIP, CLDN3, ZNF226, DPYSL2, ME1, ATP10D, MCM7, ACAA2, PACRG, FRY, PMP22, TIMELESS, FLNC, EPHB6, VCAM1, SORT1, CRIM1, TUBB, RNASE4, ZBED5, CD44, CENPE, SLTM, LHX2, HNMT, C19orf53, BEX1, SCTR, KLK7, FLRT3, AHI1, PTGER4, LIMCH1, FRAS1, ADAM9, RDX, DPY19L1, DCN, CENPF, COBL, GSTA3, PPWD1, KLF10, TERF2IP, SLC39A6, COLEC12, GPRASP1, E2F8, ST3GAL5, RFC4, SDC2, CLEC10A, NBR1, DCTD, PDGFRL, EXO1, MPHOSPH6, GNG11, ARMCX1, FYCO1, TCTN1, SFMBT1, TUBA1B, BDH2, LAMB1, LMBRD1, DSC3, INPP1, SPAG5, MAF, LTA4H, UQCRQ, GFPT2, GALNT10, HSD17B6, RHOBTB1, MX2, RAB11FIP2, FCN1, GPI, VWA1, SNRK, VPS13B, WT1, CETN3, KIF11, PRSS21, TXNIP, TRIM68, PROS1, ZNF593, BMP4, RCN2, ERLIN2, KIF20A, PTPN13, GRHL2, ZEB1, LSM4, OASL, PKN1, AURKAIP1, FUT8, CYC1, CLIC5, SH3BP5, POLQ, VSIG4, TTK, ASAH1, CCNE1, NUCB1, ADRB2, CCDC69, PAPSS2, MAP4K1, OGT, POR, PDGFD, IFI16, MCM6, SERPINH1, RAB31, FGF1, ATXN1, RPL18A, SETX, DPYS, SLC46A3, SH3BGRL, CDC42EP3, FBXL5, BANF1, PRC1, S100A8, EZH2, IGBP1, DOCK4, DOCK5, MAL, TSPAN8, SLIT2, PRKCI, KLK8, SLC30A4, MRPS12, LMNB2, CYP3A5, ITGAM, P4HA2, AKAP11, ZNF573, TPM1, GPSM2, DHX29, EBP, ELF3, KLK5, PAFAH1B3, TNFAIP8, ANXA4, GLIPR1, EIF4EBP1, NCOA4, CX3CR1, KIF22, GAS1, NF1, GALNT12, PALMD, SLC31A2, MDK, CDC20, ATP6V0B, NCAPD3, ZBTB1, HGS, DIAPH2, SATB1, MRPL4, PKP3, PARVA, LRRC8D, PSME4, SNX7, ISG20L2, ANG, TNKS, WDR44, NAP1L2, GPM6A, MFN1, NPY1R, ATAD2, SVEP1, MGP, NUP210, TACC1, EIF4G1, SIRPA, JUN, COX5B, FARSA, BCHE, MRPL12, ZDHHC13, UCP2, COMP, IRS1, BBS4, PCLO, TIAM1, RGL1, PDLIM3, BLTP1, CASD1, S100A13, CALB2, PLCB1, DLG5, SLITRK5, HSD17B11, PTCH1, AOX1, S100A14, INSR, KPNA2, DMD, OSTM1, OGN, TROAP, RGS1, COX7B, KBTBD11, LIPA, B3GAT3, CRISP2, CAND2, HMGA1, FBXW7, WFDC2, MBP, ST13, ZNF45, CD14, GIPC1, AGPAT2, IDH2, C1S, LRRC49, RBM5, TRIP13, MEF2C, RPN1, MNDA, TUBA1C, EPS8, EFHC1, CRISP3, PBX3, NCAPG, YTHDC2, CLDN15, SOBP, C14orf132, SMARCA2, GSTM3, LCN2, FNDC3A, TFPI, PPP1R14B, DPYD, RORA, EHF, TPD52L1, GPR137B, NT5DC2, PLCE1, SERPING1, SPINT2, CPE, TSPAN13, GPRC5B, DIXDC1, ISG15, RGS4, CAB39, GOLM1, ID3, HERC2, UBE2S, CCT5, PEA15, RAP2C, GATM, TSC1, S100A4, PSD3, SPC25, TSPAN5, EIF6, FAM8A1, EMP3, IK, PTGIS, GLS, PNN, PJA2, CLDN4, MRPL13, PITPNC1, BIRC5, LEPROTL1, HMGA2, RRBP1, DEFB1, STIP1, SEMA3C, MCM2, GTF2IRD1, ATF7IP2, CDCA3, MPDZ, TJP2, RRM2, GNE, PEX12, PDCD4, HBD, TK1, SFRP1, SERF2, MYO10, TRIM22, GAPDH, TRAK2, P2RX7, SYNE1, ITCH, TMT1A, ALDH1A1, INSIG2, DNMT3B, CCDC93, OSBPL1A, CXCL6, CALCOCO2, STXBP1, WNT2B, NAP1L3, TMPRSS4, CDH6, KIF4A, FKBP4, HSD17B2, FGF9, TFPI2, MAP1LC3B, BACH1, PGR, ISOC1, GCNT1, CFD, PDE7B, LYVE1, SMG7, RBMS3, FBP1, ZDHHC17, COL21A1, POLE2, ZBTB20, PSMB2, MAD2L1, CLXN, TPP1, NEU1, TRIM2, MARCO, AHCY, IL6ST, NOAZFP, NFE2L2, BNC1, MAP7D1, BOP1, CORO2B, MCTP2, TM7SF2, GCA, SOCS2, PAIP1, DTNA, HACL2, TFAP2A, KIF15, GINS1, SKIL, VEGFA, PAK1IP1, NDN, TACSTD2, CHODL, STIL, ECHDC2, ALG3, PROCR, RFXANK, WDR37, KDR, PTH2R, GRAMD1C, MEIS2, FGL2, PRG4, MARCKSL1, PLS3, IL1R1, PODXL, RAD51, TLE4, PRPS1, LGALS2, ATP6V1B1, CDON, MAP3K8, FJX1, DNAJB9, CHEK1, CYP39A1, NDC80, FOXM1, MFAP2, MMP7, NR3C1, LRIG1, BAMBI, MAP3K5, CORO1B, S100A11, DEPDC1, TMEM47, TGFBR2, ABCA8, ETS2, NDUFB11, COL9A2, CCDC81, HSF1, CTNNAL1, FAS, RAD54L, KLF11, YKT6, ZNF93, NEK9, TOR1AIP1, WDR47, PCCA, RBPMS, CKS1B, TSPYL4, SLC34A2, ZWINT, PDGFC, ZBTB16, MDFIC, PTGER3, NR2F1, NANOG, PKIG, TBC1D4, FBXW11, MTUS1, ZNF395, NOTCH3, OIP5, TPX2, DDR2, RALA, BACE2, RNF128, GLDC, PSRC1, SPAG9, HDAC4, IGFBP6, MMP11, L1CAM, PDK4, PPM1D, PPP1R3C, SEMA6D, ALDH1A2, NME7, PRKAR1A, SRRM1, GALK2, TXNDC15, PRAME, PLA2G2A, AGA, TRIB3, PPP4C, CDC7, HSD11B1, ST14, IMPA1, KIF2C, BTG3, SEMA5A, AGR2

Column: 13048_2024_1482_MOESM1_ESM.xlsx-Suppl_Table_S4-Unadjusted_HR_using_univariate_Cox_regression_analysis
Genes (122): OSTM1, PDLIM7, THBD, FJX1, SERPINB6, STX12, ARHGEF10, SHMT2, TJP2, GFPT2, UBL3, SNRPC, LYVE1, EDNRA, DAB2, MTSS1, BMP4, PDLIM3, GALNT10, USP18, FUT8, PDPN, STXBP1, SAC3D1, KLF2, MBNL3, DSE, P2RX7, DDHD2, GINS2, BACE2, FARSA, PDIA4, GCNT1, DHRS7, FZD1, UCP2, NXF3, PPP4C, PFN1, CCDC85B, S100A13, ARF5, MEOX2, GNE, TIAM1, PPP1R12B, MCTP2, PTGER3, PDLIM5, MCM3, TMED10, GNG12, FGF1, RASA1, RBMS3, WT1, NF1, FLNC, KIF22, RFXANK, B4GALT5, SNRK, PYCR1, CAND2, GSTP1, EPB41L3, MRPL12, EXOSC4, LOXL2, PMP22, ADRB2, GPRC5B, CBX7, CCT5, INPP1, OVOL2, DDR2, DIAPH2, GREB1, FANCI, RPL18A, PKD2, CALR, VGLL3, OMD, PTGDR, ECM2, CTSA, RHOT1, PUF60, BCL7C, PCDH9, GALNT6, GRAMD1C, ZEB1, SYNGR2, CPEB1, HSD17B6, BTN3A3, NUCB1, TMEM9B, SCTR, HMGB3, RNF38, MRPL4, ASAH1, NOAZFP, OLFML1, PDGFRA, CERK, BAK1, PIK3R1, FAM8A1, BMP2, MITF, RPS6KA2, ST14, SVEP1, LSM4, AKT3, RALA
